Paper: PMC11940050
Gene lists read by software from the paper's tables and supplementary files (Rummagene). Names were converted to human gene symbols, whatever the organism studied; row order is not kept.

Column: biomedicines-13-00739.nxml-Table_1-Nearest_Gene
Genes (12): PILRA APH1B MS4A6A CLU CR1 ABCA7 APOE TOMM40 TREM2 INPP5D BTNL2 CD33
